Paper: PMC8859911
Gene lists read by software from the paper's tables and supplementary files (Rummagene). Names were converted to human gene symbols, whatever the organism studied; row order is not kept.

Column: JCB_202107148_TableS2.xlsx-human_homolouges-HSPA1A
Caption: we first generated a list of proteins that have been annotated as vacuolar before (**Table S2**)  lists all proteins that have been annotated as vacuolar/endosmal based on GO terms  Click here for additional data file
Genes (691): SLC30A2, RRAGD, MYO9A, AQP10, ATP6V1E2, ATP10A, PPP2R2A, VTI1B, NAPB, TFR2, FKBP7, SORCS1, MYO3B, RND2, NPC1, SLC32A1, SLC7A11, CLCN4, TFRC, RHOBTB2, ZFYVE28, HSPA6, SGK1, MYO5B, ATP2B1, RAB7B, TMBIM4, SLC2A8, NAALAD2, PGA4, PIK3CB, PM20D1, PEX3, MPV17L, AKAP10, SLC9A6, XPNPEP1, ABCC9, SLC36A4, SLC7A10, RPTOR, SLC25A29, SNX9, SLC30A10, VAMP7, UBE2V1, CTPS1, SLC2A7, PRKCZ, CAPNS2, SLC38A1, SNX12, CLCN1, PPP2R2C, CNIH3, SNX1, SLC2A9, RAB5B, SPG7, STX4, HSPA1A, SLC11A1, ZFYVE9, AQP3, IDH3A, PRKCD, RAB32, STX7, ARMC1, ATP6V1E1, GGT5, MYO7B, ABCG5, ZDHHC17, ZDHHC12, GGT1, NDFIP2, SLC7A6, TBC1D3E, ATP2B4, PPP2R2B, PIK3C2B, PRKCA, ZFYVE16, RNASEK, SLC35E3, STX6, UBE2N, ABCC8, TGFBI, SLC66A2, FKBP2, MYO16, FKBP9, WDR45, CPA5, GPLD1, LMAN2, PAQR3, SLC7A7, SORCS3, ALPI, ALPP, VPS18, STX1A, EEF1A1, PEF1, ATP6V0D2, TMEM50B, ATP13A5, AQP7, FKBP14, RAC1, PGGHG, ANKRD35, SCPEP1, PPIL2, ATP8B2, PGA5, SLC9A5, MX1, LRBA, CPA3, ATP7A, SLC38A4, ATP6V1C2, DNM2, BECN2, SPHK2, ERAP1, TMEM87A, PTCH2, HSPA14, RNASET2, SLC38A3, VPS26A, STRADA, RABL2A, WDFY4, ABHD12, ENTPD1, BECN1, TBC1D3I, UVRAG, SLC27A6, MYO1A, RHOD, NSMAF, TRPV5, NPC2, SUCLA2, ENTPD4, ATP6V1G1, RAB9A, RHOB, GGTLC1, ENO2, TMED10, ATP5F1B, SLC2A2, CDC50B, IFT27, TRPV6, ATP6V0A4, MUC15, HACD3, CNNM4, OPA1, TBC1D3H, PEPD, SLC46A2, MX2, FIG4, NGB, SLC7A3, RHOA, NAPSA, ENPP6, ABCB11, COPB1, RRAGC, RAB9B, ZDHHC21, SNX10, ABCB4, TBC1D26, ZDHHC2, ATP6V1A, ZDHHC7, SNX14, SCLT1, FKBP11, TMED9, DPP6, PCSK7, STX16, ATP2B2, DUOX1, SLC15A5, SLC7A5, VPS39, ABCC1, RABL2B, SLC36A3, CTSA, SNX6, ATP6V1D, CPA4, SLC38A2, REN, ENTPD8, RHOF, SLC43A1, RHOC, NPEPPS, NBEAL1, ZDHHC13, ATP8A1, PPIB, TBC1D3F, RHOQ, SLC25A45, SRI, VPS16, SNX2, SLC2A4, TRPV2, MOGS, PRKCQ, DPP9, ATP11B, SLC30A1, STX3, ZDHHC15, ATP10B, ACIN1, PPIH, SLC38A6, VPS41, FAP, ATP2B3, PAQR4, METAP1D, SLC38A5, TBC1D3K, ERAP2, ATP6V0A1, ENTPD7, CERKL, NPC1L1, VMA21, FAIM2, PCSK1, POSTN, ANPEP, CLCN6, RMND1, SLC2A3, SGK3, MYO3A, PEBP4, MYO1B, STRADB, SLC35H1, SLC38A10, CWC27, SLC11A2, SLC66A1, CTPS2, CNNM3, RHOJ, ACER3, PGA3, GABARAPL1, ATP6V0E2, ABCC5, NLN, ATP10D, GGT6, TCIRG1, SLC38A8, SMG1, STX11, PA2G4, CTSE, SLC12A8, SLC7A9, PIK3CA, TM9SF1, LPIN3, ATP7B, RHOBTB1, AOPEP, SLC31A1, TMEM87B, RPLP1, SERINC4, STX17, AKT2, SLC12A5, CDC42, MAP1LC3B2, SLC29A3, ABHD17B, NAALADL2, PAK3, PCSK9, ENTPD2, PGC, CNIH2, ABHD16B, TECR, WDR45B, SLC2A5, SLC15A2, ATP8B1, SORCS2, SORT1, ABCG4, CLCN7, RAB29, STIMATE-MUSTN1, UBE2V2, RPLP2, PCSK4, SUCLG2, THOP1, TBC1D10C, BACE1, NAPA, SLC35F5, ATP6V1G2, SLC2A14, NDFIP1, ABHD16A, PRKCB, SNX13, SLC29A4, ATP6V0E1, SLC15A3, STX19, CNIH4, SMPDL3A, PILRB, MYO15A, PIK3C3, MYO9B, GABARAPL2, CPB2, ANKAR, ATP11C, PRKCH, TRPV4, RAB17, PEBP1, VPS35, SEC24D, SNX19, GLIPR2, DNM1L, SLC27A5, AKT3, MTOR, SPHK1, ABCC12, EMC4, ABCG8, LYST, ENPP5, MYO5A, USP6NL, MRPL38, TGFBRAP1, TECRL, PDIA5, SGK2, PIK3CD, BACE2, TBC1D10A, CAPNS1, VPS33B, TXNDC5, RHOH, TBC1D2B, RAC3, SLC9A3, ENPP1, SLC46A3, MON1B, RPS6KB2, TBC1D3C, CHMP5, MYO5C, HSPA5, SLC31A2, STK39, NBEAL2, SPRYD3, ACER2, VPS33A, RHOBTB3, PLPP5, PDILT, PAK2, UBE2NL, ATP6V1G3, XPNPEP3, LNPEP, CLCNKA, DEPDC5, ENPP2, SLC25A48, HSPA8, SLC2A11, SNX7, NT5E, MAP1LC3A, CPVL, SLC12A4, SLC25A47, SLC15A4, ERMP1, SLC27A3, ENO3, PIK3C2A, LPIN2, CLCN3, SLC12A2, ALPL, SLC30A8, TMEM44, DUOX2, RHOU, YKT6, VPS45, SCAP, PIK3R4, MUSTN1, PPIC, SLC9A9, METAP1, ATP6V1F, EEF1A2, SNX25, GFER, RAB5A, SLC7A13, ACER1, CPB1, PPIL1, TRPV1, ENPP7, CLCN2, TBC1D3B, TRPV3, DPP8, SLC9A7, SDHB, CERK, RPS6KB1, RHOV, ZFYVE21, ATP6V0D1, ATP8A2, PI4K2A, SLC36A1, STK16, PIK3C2G, ATP6V0C, STX12, ATP8B3, ATP6V1B2, PPWD1, SNX3, PGAP3, SLC27A2, SLC43A3, RAB33B, CNNM1, CPA2, SLC35G1, CLCNKB, LOC102724197, RAB33A, ABCB5, RER1, ANKS4B, STX8, TBC1D2, LMAN2L, HACD2, SERINC1, PIK3CG, ATP13A2, VPS11, ATP13A4, TSNARE1, SLC12A6, ABCC11, MRPL12, GRINA, SNX30, SLC2A10, SLC9A1, STX1B, ATP6V1B1, AQP9, VTI1A, VAC14, OSBPL9, MYO10, RBSN, OXSR1, RANBP9, TMEM50A, TM9SF2, ATP2C2, ABCB1, RAB7A, SNX11, SLC2A6, SLC35E2B, TBC1D10B, CLCN5, ABCC6, SORL1, SLC27A4, PIKFYVE, ENPP4, CFTR, DNPEP, PRKCG, AFG3L2, WIPI1, PRKCI, GGTLC2, ENPP3, TM9SF4, BICC1, MYO6, NBEA, RHOG, USP6, SLC7A8, SEC24A, LPIN1, SMPDL3B, TM9SF3, XPR1, ZDHHC20, SNX32, SEC24B, STIMATE, SLC29A1, STX10, SMPD1, MAP1LC3C, SLC12A3, XPNPEP2, TBC1D3L, SLC29A2, ABHD13, TRHDE, FKBP10, SLC27A1, PILRA, MAP1LC3B, RAB38, SNX18, RANBP10, TBC1D28, WDFY3, PPP2R2D, SLC12A7, SLC7A1, GCA, MON1A, CTSD, SLC8B1, SGSM3, ZDHHC3, ABCC4, MAN2C1, DPP10, RRAGB, HSPA2, WDR59, TMBIM1, SLC7A14, ATP11A, PAK1, ATP6V1C1, SLC2A1, PCSK6, FURIN, RAB5C, PCSK2, ABHD17C, ABHD17A, SLC36A2, ABCC2, TBC1D3G, ATP2C1, DPP4, PTCH1, SNX5, GABARAP, ENO4, CTNS, VPS26B, ATP9A, TBC1D30, ABCG1, RND1, CPO, ABCC10, TBC1D3, CNNM2, ATP6V0A2, CPA6, SERINC5, PLPP4, SNX33, PRKCE, GGTLC3, SLC46A1, TMEM165, ATP6V1H, ATP8B4, ENO1, PPIL3, HACD1, ADIPOR1, SLC9A2, STX2, SERINC2, CCDC171, PDCD6, DNAJC10, SERINC3, ABHD12B, GGT7, ENPEP, FNTA, ATP9B, SEC24C, SLC15A1, ABCG2, SLC9A8, HSPA1B, SLC12A1, PIGN, CPA1, MRPL13, SLC2A13, PCSK5, HSPA1L, FOLH1, ATP13A3, DNM3, WIPI2, SLC12A9, PDIA6, LVRN, SLC38A7, UQCC1, CNIH1, RND3, RAC2, ABCC3, SLC30A3, ALPG, CDC50A, ADIPOR2, MYO7A, HDLBP, GRTP1, USH1G, MPV17L2, RRAGA, TMED4, PI4K2B, UBE2T, PPIL4, SLC9A4, AKT1, ENTPD3, ZDHHC23, DNM1, METAP2, SLC43A2

Column: JCB_202107148_TableS17.xlsx-results_12-STX6
Caption: large fraction of the vacuolar proteins in yeast has functional homologs in mammalian cells (**Table S17**)  lists vacuolar yeast genes and their corresponding human homologs  Click here for additional data file
Genes (586): SLC15A2, GCA, ATP6V0C, ATP6V1B2, CPA3, STX16, SLC38A6, SNX10, SORCS2, ATP11B, ZDHHC13, NDFIP2, SLC7A11, MAN2C1, GGT5, GPLD1, ABHD17A, ATP10A, SERINC2, CTPS1, PRKCE, ATP6V1H, NAALADL2, PRKCI, RAC1, MUC15, SLC12A2, SLC12A5, SLC2A14, ZDHHC12, VAMP7, AKT3, CAPNS1, PGC, SLC7A9, RMND1, RNASET2, SNX18, TRPV2, TMEM63B, PRKCZ, SLC36A2, CLCN6, ABHD17C, ADIPOR2, RRAGD, ATP6V1G2, SLC12A9, SLC30A10, ATP7A, STRADA, SNX30, ARMC1, CPO, RPS6KB2, SUCLG2, ATP13A3, SMPDL3A, VPS33B, ALPI, ZDHHC2, LMAN2L, ATP2C1, ATP6V1D, ATP10B, SLC2A7, NGB, METAP1, CTNS, SMPD1, SERINC5, RAB17, PAK3, SORT1, TRPV1, CAPNS2, METAP2, SLC38A10, ENTPD4, ATP8B3, VMA21, NPEPPS, BECN1, FKBP7, SLC31A2, SLC8B1, SLC9A4, SLC2A11, ABHD12B, MAP1LC3B2, RRAGA, ATP8A2, ZDHHC3, ENPP3, PIK3R4, ABCC10, ATP13A4, SLC30A8, PIGN, RAB7A, RANBP10, COPB1, DPP9, UVRAG, ZDHHC7, CHMP5, SLC29A2, SLC15A5, ENPP5, ENPP6, WIPI1, ABCC9, PDILT, SLC9A3, WDFY4, VPS26A, CPA1, ATP2B4, NBEAL2, SLC30A3, AQP7, SEC24B, ZDHHC20, CNIH2, SLC2A2, TMEM63A, CLCN3, NPC1L1, RAC2, ABHD16B, STX10, SLC27A5, WDR45, STRADB, SGK2, PDIA5, SORL1, GGTLC3, SLC15A1, SLC38A1, PEF1, HACD2, SLC32A1, AQP10, CLCN5, ZFYVE28, VPS45, CTSD, DUOX1, SLC7A3, ATP6V1G3, SERINC1, SLC2A9, SLC9A7, ATP9B, SLC9A9, STX19, SLC27A6, SERINC3, ABCC5, ENPP1, ATP2B3, WDFY3, RRAGC, ABCC4, FAIM2, SGK1, ADIPOR1, CNIH1, ATP6V1A, SLC15A3, OXSR1, PIK3CB, SLC2A10, NAPA, ABCC6, ZDHHC15, ZDHHC17, RAB29, SCPEP1, CTSA, RAB5B, TCIRG1, ABCC3, ENPP2, PGA5, ENO2, STX4, PGA3, BICC1, SLC12A7, SLC2A5, PPWD1, PGGHG, ATP11C, SMG1, SLC43A3, ATP8B2, RHOH, ATP6V0D1, ABCG2, AKAP10, CPA5, ENO4, ATP2B2, ZDHHC23, SLC25A45, RNASEK, DPP10, PCSK4, PIK3C2B, MPV17L, SGK3, RHOJ, ALPG, ABHD17B, SLC35E2B, SNX32, ERAP1, VPS41, ZFYVE16, ZFYVE21, ABHD16A, ERAP2, SLC2A8, RAC3, PCSK7, AOPEP, LVRN, GGTLC2, STX7, TFRC, PCSK6, CLCN1, MRPL13, SLC38A5, ENPP7, ANKAR, NPC2, SLC38A4, MAP1LC3B, CLCNKB, SEC24A, PRKCH, AQP9, SNX19, SCAP, STX3, STX2, CFTR, ATP9A, HACD1, ERMP1, FURIN, ACER2, PDIA6, TMBIM1, PRKCB, FKBP9, PPIL4, PIKFYVE, SNX12, PIK3CD, ALPL, ABCC8, ATP6V0A1, SMPDL3B, FOLH1, GGT7, PCSK5, ATP6V1G1, SLC36A1, ATP6V0D2, PGA4, CLCN4, RPLP1, SLC9A5, PIK3CA, ENO3, RBSN, DEPDC5, RAB9A, CPA6, FKBP11, GGT6, SLC27A1, ATP6V1B1, GFER, DPP6, CLCN7, ATP2B1, ANPEP, NSMAF, ABCC1, ABCC11, MUSTN1, CLCNKA, ATP2C2, ATP8B1, ABHD12, SPRYD3, ATP6V1E1, VPS39, ATP13A5, ACER1, GRINA, CNNM1, STX12, PAK1, SLC2A1, SLC2A6, VPS35, ABCG4, PAQR4, RAB9B, PI4K2B, SLC43A2, PPIL1, ATP6V1C1, ATP7B, STX17, RAB33A, ATP11A, SLC25A48, SRI, SLC7A14, ABCC12, PRKCD, ANKS4B, RABL2B, PEX3, SLC38A2, FKBP2, PTCH1, SLC46A1, STX6, TXNDC5, PPIB, PRKCG, SNX1, ENTPD8, CLCN2, STX1A, ATP6V1E2, SNX14, SLC11A2, PA2G4, TRPV6, RAB38, PPIH, NAALAD2, PRKCA, DPP4, ATP6V1F, CPVL, ANKRD35, ATP8B4, STIMATE-MUSTN1, XPR1, CPB2, RHOG, ABCG1, ATP5F1B, SNX2, SLC38A3, GABARAPL1, CNIH4, SLC36A4, CDC42, TECR, REN, NT5E, ATP6V0A4, WDR45B, TFR2, MAP1LC3C, SNX13, ABCG5, CNNM4, LOC102724197, TM9SF2, DNPEP, TRPV5, WDR59, SLC7A8, CPB1, SLC35G1, HDLBP, HACD3, ENO1, SLC29A1, SLC66A2, RHOU, MTOR, TM9SF4, TECRL, PIK3CG, CTSE, PRKCQ, ACER3, AQP3, SPHK1, SLC43A1, SLC35F5, SNX7, ENTPD3, PPIL3, CERKL, ATP6V0A2, DUOX2, IDH3A, NPC1, SLC29A3, PCSK2, CNNM2, VPS33A, CWC27, PAK2, SLC12A4, WIPI2, NAPSA, NDFIP1, SLC9A1, ENPEP, AKT2, RAB5A, STIMATE, TMEM87B, SEC24D, SLC31A1, CNIH3, RAB7B, PTCH2, BACE1, GABARAP, USH1G, SNX9, SLC30A2, SLC25A47, SLC36A3, GABARAPL2, PIK3C2A, EMC4, ENTPD1, CERK, SLC38A8, SLC27A4, SLC35E3, SLC7A7, SPHK2, TMED4, DNAJC10, STK39, VAC14, CDC50A, SERINC4, SNX25, SLC9A6, ABHD13, SLC12A1, PILRB, PM20D1, SLC7A5, SLC46A3, THOP1, SLC38A7, BACE2, FKBP14, IFT27, ZFYVE9, PI4K2A, SLC12A8, RAB5C, SLC12A6, PLPP4, TMEM87A, SNX3, ENTPD2, CPA4, PIK3C3, MOGS, STX8, LYST, NAPB, ZDHHC21, SUCLA2, RABL2A, STK16, VPS26B, RPS6KB1, PPIL2, STX11, MAP1LC3A, SORCS3, TMED9, ALPP, PDCD6, MRPL12, XPNPEP3, SLC9A2, ENTPD7, RER1, RPLP2, METAP1D, TRPV3, TMBIM4, SNX33, SLC7A1, TGFBRAP1, ABCG8, NBEAL1, SLC30A1, CNNM3, RRAGB, SNX6, SLC7A6, TSNARE1, SLC35H1, SNX5, SLC2A4, VTI1B, SLC2A3, NBEA, RAB32, SLC15A4, SLC12A3, XPNPEP1, MPV17L2, BECN2, LRBA, LNPEP, SLC46A2, RPTOR, GGTLC1, PEPD, SLC7A13, DPP8, TMED10, SORCS1, GGT1, LMAN2, SEC24C, STX1B, PCSK1, SNX11, TMEM63C, FNTA, SLC2A13, NLN, OSBPL9, SLC27A2, CPA2, PILRA, ATP6V1C2, RHOV, PAQR3, AKT1, RANBP9, SLC27A3, PPIC, YKT6, TMEM165, ENPP4, ACIN1, ABCC2, RAB33B, SLC9A8, CTPS2, TM9SF3, SLC11A1, ATP10D, PIK3C2G, TRPV4, TM9SF1, SLC29A4, ATP8A1, XPNPEP2, PLPP5, FKBP10, SLC7A10, VTI1A, ATP13A2, FAP, CDC50B, SLC25A29, TRHDE
